Gene lists read by software from the paper's tables and supplementary files (Rummagene). Names were converted to human gene symbols, whatever the organism studied; row order is not kept.

Genes (17): ALOX5, ANKRD13B, AP3D1, CDKN1B, CS, EIF4E1B, HNRNPA0, HNRNPL, KIRREL1, MYC, NEFH, NOMO2, PCBP1, PIGT, RANBP2, RBMS2, RFXANK
Column: 13046_2018_840_MOESM1_ESM.docx-3-Table_S4_Part_of_mRNAs_identified_in_GFP-PCBP1-RIP_only
Caption: was synthesized by using Transcriptor First Strand cDNA Synthesis System kit (Roche) with Oligo (dT)**1**  Table S1. Primers for RT-PCR. Table S2. Primers for p27 3’UTR series deletion. Table S3. Primers for PCBP1 mutations. Table S4. Part of mRNAs identified in GFP-PCBP1-RIP only. Table S5. Correlation between clinicopathologic features with PCBP1 expression in renal cancer patients. (DOCX 23 kb)

Paper: PMC6081911
